Source: Rummagene, which extracts columns of genes from supplementary tables. Genes are given as human symbols even where the study used another organism, and not in the table's order.

Genes (6): CNR1 PML SSB BMAL1 PTK2 GRIK2
Column: biomolecules-02-00256.nxml--SUMO_substrate
Caption: focus on recent advances regarding the effects of SUMOylation on protein trafficking in neurons (**Table 1**)  Consequences of SUMOylation of proteins of different cell compartmentsPMLBMAL1GSK3betaCaspase 2/7/8FAKArc/Arg3.1GluK2Group III mGluRsCB1La

Paper: PMC4030841
